Gene lists read by software from the paper's tables and supplementary files (Rummagene). Names were converted to human gene symbols, whatever the organism studied; row order is not kept.

Genes (30): CTNNB1 SHBG MTOR ESR2 PARP1 ERBB2 PIM1 BRAF PPARA CYP17A1 BCL2 STAT3 SRD5A2 CASP6 CHEK2 PPARG ESR1 CDK4 MYC MDM4 HDAC1 KIT AKT1 CYP3A4 MAP2K1 IGF1R AR PIK3CA EGFR FASN
Column: v1.xml-Table_2-Name

Genes (7): STAT3 CTNNB1 MYC ERBB2 AR ESR1 PPARG
Column: 43046_2026_421_MOESM1_ESM.docx-0-Protein

Paper: PMC13719924
